Paper: PMC12878693
Gene lists read by software from the paper's tables and supplementary files (Rummagene). Names were converted to human gene symbols, whatever the organism studied; row order is not kept.

Column: mmc1.docx-2-CF_corrected_BECs
Genes (11): ANGPTL4 CSF2 CXCL8 IL24 KRT34 MMP3 NCALD PTGS2 SCG5 SYT12 TNFSF10

Column: mmc1.docx-2-CF_BECs
Genes (7): CADPS2 CXCL8 FGF5 IDO1 IFNL3 NLRC3 PLD5

Column: mmc1.docx-3-CF_corrected_BECs
Genes (44): ACE2 ANTXR2 APOBEC3G BIRC3 CSF2 CTSS CXCL3 CXCL8 DAPP1 DHX58 EDIL3 ESM1 FYB1 G0S2 GBP5 HCAR3 IFIH1 IFIT1 IFIT2 IFIT3 IFNL1 IGFBP3 IL23A IL24 IL6 IL7R IRF8 ISG15 LMO2 NAV3 NFE2L3 PDK4 PLAUR PLCG2 PMAIP1 PTPN22 RELB RTP4 SAMD9 SAMD9L TNFAIP3 TRPV3 USP18 VEGFC

Column: mmc1.docx-3-CF_BECs
Genes (48): ACE2 ANGPTL4 ANTXR2 APOBEC3G APOD B4GALNT2 BATF2 BIRC3 CSF2 CTSS CXCL8 DDX60L DHX58 ESM1 FERMT1 G0S2 GALM GBP5 HCAR3 HSD11B1 IFIH1 IFIT1 IFIT2 IFIT3 IGFBP3 IL1A IL23A IL24 IL6 IL7R IRF8 ISG15 NMNAT2 OAS2 PDCD1LG2 PDK4 PDZD2 PLAUR PLCG2 PLD5 PMAIP1 SAMD9 SAMD9L SERPINB9 SHC4 SYT12 TNFAIP3 VEGFC

Column: mmc1.docx-4-CF_BECs
Genes (14): C1S DHX58 FGF5 GBP5 HCAR3 IDO1 IFIH1 IFIT1 IFIT3 IL7R PLD5 PMAIP1 SAMD9L SERPINB9

Column: mmc1.docx-4-CF_BECs_Modulators
Genes (28): ACE2 ADAMTS6 APOBEC3A APOBEC3F DHX58 GBP5 HCAR3 IFIH1 IFIT1 IFIT2 IFIT3 IFNB1 IL16 IL24 IL7R ISG15 LMO2 NMNAT2 PAMR1 PLCG2 PLD5 PLEKHA4 PMAIP1 SAMD9 SAMD9L SHC4 TRANK1 ZNFX1
